Paper: PMC12406714
Gene lists read by software from the paper's tables and supplementary files (Rummagene). Names were converted to human gene symbols, whatever the organism studied; row order is not kept.

Column: jciinsight-10-184435-s099.pdf-4-CD4
Genes (13): FUT4 CTLA4 ADAM10 ARG1 GZMB TTF1 LAG3 ADAM17 CD68 CXCR3 CDX2 FGL1 CD8A

Column: jciinsight-10-184435-s101.xlsx-raw_data_Sup_Fig_4_MC38-Unnamed_2; jciinsight-10-184435-s101.xlsx-raw_data_Sup_Fig_4_MC38-Unnamed_18; jciinsight-10-184435-s101.xlsx-raw_data_Sup_Fig_4_MC38-Unnamed_34; jciinsight-10-184435-s101.xlsx-raw_data_Sup_Fig_4_MC38-Unnamed_49; jciinsight-10-184435-s101.xlsx-raw_data_Sup_Fig_4_MC38-Unnamed_64; and 7 more
Genes (11): MX1 IFIT1 MX2 STAT1 CCL5 IFIH1 IL6 ISG15 IRF1 STING1 GAPDH
